Paper: PMC11377838
Gene lists read by software from the paper's tables and supplementary files (Rummagene). Names were converted to human gene symbols, whatever the organism studied; row order is not kept.

Column: 41698_2024_Article_672.nxml-Table_1-Gene_s
Genes (7): ATM, BARD1, BRCA1, BRCA2, CHEK2, RAD51C, RAD51D
